Paper: PMC8639776
Source: Rummagene, which extracts columns of genes from supplementary tables. Genes are given as human symbols even where the study used another organism, and not in the table's order.

Column: v1.xml-Table_1-Gene
Genes (12): AR, ERG, FGFR2, FGFR3, GIT1, IGF1, KDM1A, KLF6, MLPH, PIK3CD, SSTR5, VEGFA
